Paper: PMC4811893
Gene lists read by software from the paper's tables and supplementary files (Rummagene). Names were converted to human gene symbols, whatever the organism studied; row order is not kept.

Column: fncel-10-00081.nxml--Gene_protein
Genes (14): KCNA1 KCNA2 KCNAB2 KCND2 KCND3 KCNH2 KCNJ10 KCNJ2 KCNQ1 KCNQ2 KCNQ3 KCNT1 KCNV2 LGI1
